Source: Rummagene, which extracts columns of genes from supplementary tables. Genes are given as human symbols even where the study used another organism, and not in the table's order.

Genes (5): ACAN, LPA, MUC1, TCHH, TENT5A
Column: v1.xml-Table_1-Gene

Paper: PMC8549062
